Paper: PMC10661553
Gene lists read by software from the paper's tables and supplementary files (Rummagene). Names were converted to human gene symbols, whatever the organism studied; row order is not kept.

Column: main.nxml--Gene
Caption: target genes for the real-time PCR were designed using Primer-BLAST (https://www.ncbi.nlm.nih.gov/tools/primer-blast/) as shown in **Table 3**  The PCR primers of target genes for the real-time PCR assayACACAFASNSCDPPARγSREBF1FABP3CCNA2CCND1PCNABcl-2Bax4Caspase-3Caspase-9GAPDH
Genes (10): CCND1 FASN BCL2 SCD GAPDH SREBF1 ACACA PCNA CCNA2 FABP3
